Paper: PMC8655865
Source: Rummagene, which extracts columns of genes from supplementary tables. Genes are given as human symbols even where the study used another organism, and not in the table's order.

Column: DataSheet_1.xlsx-Sheet1-Unnamed_1
Caption: weak instrument bias. The characteristics of the SNPs used as IVs are shown in **Supplementary Tables 1**  Click here for additional data file
Genes (477): ABCB10 ABLIM3 ABO ACAN ACMSD ACSL1 ADAM19 ADAMTS10 ADAMTS13 ADAMTS17 ADAMTS9 ADAMTSL3 ADCY5 ADGRG6 AFAP1 AFF3 AGER AKR1A1 ANK1 ANK3 ANKH ANKRD55 ANKS1A ANKS3 AOC1 AP3B1 AP3S2 ARAP1 ARHGAP20 ARIH2 ARL15 ARMC2 ASPSCR1 ASTN2 ATAD2B ATP11A ATP5MC1 ATXN2 BACH2 BAG3 BAMBI BBX BCAR1 BCKDHB BCL11A BCL6 BET1L BLTP3A BMF BNIPL BOK BOP1 BPTF BRAF BSN BTC C14orf39 C1GALT1 C4B C8orf34 CABLES1 CACNA1D CCDC91 CCL21 CCND1 CCND2 CD164 CDC123 CDK6 CDKAL1 CEBPB CELF1 CELF4 CENPW CEP120 CEP68 CERS2 CERS6 CHRM3 CHRNA3 CISD3 CLIC6 CMIP COBLL1 COPG1 CORO6 CPD CPE CPQ CRADD CREB3L1 CRIM1 CRY2 CS CSE1L DAB2 DCC DDX18 DENND2D DGKB DIPK1A DLG1 DMGDH DNAAF8 DNAJB4 DNASE1 DNM3 DNMT3A DOK7 DPYSL5 DRAM1 DSE DSP DTWD1 DYM EBF1 EEFSEC EFCAB5 EFEMP1 EGR2 ELN EML3 EML4 ENPP2 ENSA EPB41L2 ERAL1 ERC1 ESR1 ESYT3 ETS1 EXT1 EYA2 FAF1 FAM13A FAM171B FAM234A FARSA FBN2 FBRSL1 FBXW11 FER FEZF2 FGF18 FGFR4 FHDC1 FN3KRP FOXA2 FOXN2 FOXP2 FTO G6PC2 GAB1 GADD45G GAS6 GCK GCKR GH1 GHR GIPR GLI2 GLIS3 GLP2R GNA12 GNAS GNG4 GPSM1 GSK3A GTF2H1 H1-6 HAUS6 HDAC9 HFE HGFAC HHIP HIP1R HK1 HLA-C HLA-DQA1 HLX HMG20A HMGA2 HMGN2 HNF1A HNF1B HNF4A HOXC4 HSD17B12 HTR4 HTRA1 ID4 IGF1 IGF2 IGF2BP2 IGF2BP3 IKZF4 IL33R ILF3 INPP5B INS-IGF2 IPO8 IRS1 ITCH ITGA1 ITGB6 ITPK1 ITPR2 JADE2 JAZF1 KANSL1 KCNJ11 KCNQ1 KCNQ5 KCNS3 KDM2A KDR KIF9 KIZ KLF14 KLF5 KLHL42 KPNA7 L3MBTL3 LAMA2 LARP6 LCORL LINGO2 LMCD1 LMNB1 LMTK1 LOXL1 LPL LPP LRMDA LRP1 LTBP4 LTK LYPLAL1 MACF1 MADD MAEA MAML3 MAP2K7 MAP3K1 MAP3K11 MBNL1 MC4R MECOM MEIOSIN MFAP2 MFHAS1 MICAL3 MIGA1 MLX MMP15 MNX1 MPHOSPH9 MPPED2 MRC2 MROH1 MSRA MTCL1 MTCL3 MTERF2 MTMR3 MTNR1B MTUS1 MXD3 MYO9A MYO9B MYRFL NEU2 NEUROG3 NFAT5 NFATC4 NNT NOP14 NOP58 NOTCH2 NPNT NRG1 NRXN3 NSG2 NUCLEOLIN ONECUT1 OR4S1 PAM PAPPA PATJ PCDH17 PCGF3 PCGF5 PCP4 PCSK1 PCSK5 PDCD11 PDE11A PDGFC PDIK1L PDX1 PEPD PFKM PHB2 PIEZO1 PIK3C2B PIM3 PITX3 PLAG1 PLCD3 PLEKHA1 PNKD PNPLA3 POC5 POLG2 POU6F2 PPARD PPARG PPIF PPP1R3B PPP6R3 PRC1 PRDM11 PRELID2 PRKG1 PROX1 PRXL2A PSMD6 PTCH1 PTEN PTGFRN PTPN9 PXMP4 QKI QSER1 QSOX2 QTRT1 RAI1 RALGPS2 RAPGEFL1 RARB RASGEF1C RASGRP1 RBM6 RBMS3 REST RHOC RIN3 RIPOR1 RPAP1 RREB1 RSRC1 RUNX2 SCARA5 SCD5 SCMH1 SCN4A SCUBE2 SDC2 SEC16B SEC24C SEMA4C SERPINA1 SERPINF1 SERPINH1 SGSM2 SH3GL3 SH3PXD2A SHQ1 SKI SLC1A2 SLC20A2 SLC22A3 SLC22A5 SLC25A21 SLC2A2 SLC30A10 SLC30A8 SLC7A1 SLC9A3 SLC9B1 SLCO6A1 SLIT3 SLMAP SMO SNRNP70 SNRPF SNU13 SOCS2 SPATA9 SPRED1 SPRY2 SPTA1 SPTSSB ST6GAL1 STK25 SUSD5 SUZ12 SYN3 TASP1 TBC1D22B TBCA TBXAS1 TCF4 TCF7L2 TEKT5 TET2 TFAP2B TGFB2 THADA THBS2 THSD4 TIAM2 TLCD3B TLE1 TLE4 TLK2 TM6SF2 TMEM114 TMEM14C TMEM154 TMEM18 TMPRSS6 TNS1 TP53 TP53INP1 TRABD TRIM71 TRMT11 TSEN15 TSHZ3 TSPAN9 TTC23 TTLL6 TULP4 TWIST1 UBAP2 UBE2E2 UBE2Q1 UHRF1 UPF3A USP3 USP4 USP44 UTRN VEGFA VGLL4 VPS13C VRTN VTA1 WDR11 WFS1 WNT4 WSCD2 WWC2 WWOX WWP2 XPO7 YKT6 YWHAH ZBED3 ZBTB38 ZBTB7A ZC3H4 ZFAT ZFP1 ZFP57 ZGPAT ZHX2 ZMAT5 ZMIZ1 ZNF169 ZNF367 ZNF423 ZNF628 ZNF638 ZSWIM8 ZZEF1
